Paper: PMC11830686
Gene lists read by software from the paper's tables and supplementary files (Rummagene). Names were converted to human gene symbols, whatever the organism studied; row order is not kept.

Column: DataSheet1.docx-0-Gene_Symbol
Genes (90): AEBP1, BICD2, BMPR2, BTBD7, CBLC, CCL4, CD320, CD47, CD99, CDH3, CDR2, CENPH, CHD3, CLCN2, CSF2, CTSL, DHX29, DNMBP, EXOSC10, FAF1, FGF21, FKBP15, FNBP4, FOS, GAL, GRAMD1A, HES1, HNRNPA1, HSP90AA1, IDO1, IL1RN, IL23A, IL33R, IL36G, IL36RN, IL37, IL6, JUN, KDM6B, KLHDC8A, KRT20, KRT73, LAG3, LEPR, MAPRE1, MVP, MYO18A, NONO, NUMA1, NUP50, OAS3, PARP8, PMF1, POLR3B, POLR3H, PPL, PRR12, PSMD10, RO60, ROR2, RPAP3, RPL5, RPLP2, RPP25, RTEL1, S100A8, SNRNP70, SNRPA, SNRPB, SNRPB2, SNRPC, SNRPD2, SNRPF, SOX13, SPEG, SPP1, SSB, SUMO2, TCP10L, THAP3, TMEM98, TMPO, TNF, TNFRSF10B, TONSL, TRIM21, TRIM28, TRNAU1AP, ZNF574, ZXDC

Column: DataSheet1.docx-3-Antigen
Genes (32): AEBP1, BICD2, CCL4, CD47, CTSL, FAF1, FKBP15, FNBP4, IDO1, IL1RN, IL23A, IL6, JUN, KRT20, LAG3, MVP, OAS3, PMF1, PRR12, RO60, RPL5, S100A8, SNRNP70, SNRPB, SNRPB2, SNRPD2, SPEG, SSB, SUMO2, TONSL, TRIM21, ZNF574
